Source: Rummagene, which extracts columns of genes from supplementary tables. Genes are given as human symbols even where the study used another organism, and not in the table's order.

Genes (20): YTHDF1 IGF2BP1 RBM15 METTL14 VIRMA YTHDC1 FTO WTAP HR METTL16 HNRNPA2B1 YTHDF3 HNRNPC ALKBH5 RBM15B IGF2BP2 METTL3 YTHDF2 IGF2BP3 YTHDC2
Column: 12935_2020_Article_1283.nxml--uniCox_analysis
Caption: regulators which were prognostic factors for OS and DFS of patients with PTC (Table **1**)  Univariant CoxPH analysis of OS and DFSGeneHRMETTL3YTHDC1FTOMETTL14RBM15IGF2BP2IGF2BP1YTHDF3WTAPHNRNPA2B1HNRNPCALKBH5YTHDF2METTL16YTHDC2KIAA1429IGF2BP3RBM15BYTHDF1

Genes (14): IGF2BP2 YTHDF1 YTHDC2 YTHDC1 YTHDF3 HNRNPA2B1 RBM15B RBM15 FTO METTL3 HNRNPC YTHDF2 IGF2BP3 WTAP
Column: 12935_2020_1283_MOESM3_ESM.docx-0-Gene
Caption: 18 of 19 m6A regulators were differentially expressed in PTC and normal thyroid tissues. METTL**3**  Additional file 3: Table S3. Validation of differential expressed m6A RNA methylation regulators by GEO database

Genes (19): YTHDF1 HNRNPA2B1 HNRNPC RBM15B ALKBH5 IGF2BP1 YTHDF3 IGF2BP3 YTHDC1 YTHDF2 FTO VIRMA WTAP RBM15 METTL16 IGF2BP2 METTL14 YTHDC2 METTL3
Column: 12935_2020_1283_MOESM2_ESM.docx-0-Gene; 12935_2020_1283_MOESM7_ESM.docx-0-Gene
Caption: 19 m6A regulators in PTC and para-tumor normal tissues (Fig. 1a, b, Additional file **2**)  Additional file 2: Table S2. The Mann–Whitney test of differential expressed m6A RNA methylation regulators in PTC

Genes (12): FTO YTHDC1 IGF2BP3 YTHDF1 YTHDF2 WTAP METTL16 RBM15 ALKBH5 IGF2BP1 YTHDC2 METTL14
Column: 12935_2020_1283_MOESM6_ESM.docx-0-HNRNPA2B1
Caption: Among the 505 cases, CNVs of the 13 m**6**  Additional file 6: Table S4. Using the Chi square test to compare CNVs of m6A RNA methylation regulators in normal and tumor tissues

Paper: PMC7260751
